Paper: PMC8024656
Gene lists read by software from the paper's tables and supplementary files (Rummagene). Names were converted to human gene symbols, whatever the organism studied; row order is not kept.

Column: mmc2.xlsx-All_lists-Supplementary_Table_S1_xlsx_VLGR1_associated_TAP_interactors_identified_with_SF-N-VLGR1a_full-length_SF-N-VLGR1_CTF_and_SF-C-VLGR1_CTF_used_as_baits
Caption: data sets (Bhatia et al., 2009) revealed 478 proteins as putative VLGR1 interaction partners (**Table S1**)  Table S1. VLGR1 associated TAP interactors identified with SF-N-VLGR1a, SF-N-VLGR1_CTF and SF-C-VLGR1_CTF used as baits, related to Figure 1
Genes (209): ACADVL, ACTN1, AHCY, AHNAK, ALDH2, ALDOA, ALOX12B, ANXA1, ANXA5, APOD, ASAH1, ATP5F1A, ATP5F1B, AZGP1, BLMH, BPIFA1, CALHM4, CALML3, CALML5, CALR, CANX, CAT, CDC7, CFL1, CKAP4, CKMT1A, CLGN, CLTC, CPA4, CST1, CSTB, CTSD, DDOST, DDX39B, DHCR7, DNAJA1, DNAJB11, DSG4, DUSP14, EEF1B2, EEF1G, EEF2, EFHD1, EIF4A1, ENO1, EZR, FABP5, G6PD, GANAB, GDI2, GGCT, GGH, GM2A, GPX8, GSDMA, GSTP1, HAGH, HEPHL1, HEXB, HLA-A, HLA-B, HNRNPA2B1, HNRNPC, HNRNPH1, HNRNPK, HNRNPU, HSD17B4, HSP90AA1, HSP90AB1, HSP90B1, HSPA1A, HSPA2, HSPA5, HSPA9, HSPB1, HSPD1, HSPE1, IQGAP1, ITGA3, KDELR1, KRT31, KRT32, KRT33A, KRT33B, KRT34, KRT35, KRT36, KRT38, KRT39, KRT40, KRT6C, KRT74, KRT8, KRT81, KRT82, KRT83, KRT84, KRT85, KRT86, KRTAP10-1, KRTAP10-10, KRTAP16-1, KRTAP2-3, LAMP1, LAMP2, LAP3, LDHA, LDHB, LGALS1, LGALS3, LGALS7, LPCAT3, LRRC15, LTF, LYG2, MARCKS, MDH2, MYH9, NCCRP1, NME2, P4HB, PC, PCMT1, PDIA3, PDIA4, PGK1, PHB1, PHB2, PIP, PKM, PKP1, PKP3, PLCD1, PLD3, PLOD2, PNP, PPIA, PPIB, PRDX1, PRDX2, PRDX6, PRMT5, PROCR, PSMA7, PSMB5, RAB10, RACK1, RAN, RNASET2, RPL10L, RPL23, RPL23A, RPL3, RPL38, RPL4, RPLP2, RPN1, RPN2, RPS11, RPS14, RPS15A, RPS16, RPS18, RPS2, RPS23, RPS25, RPS27L, RPS3, RPS4X, RPSA, S100A3, S100A6, S100A7, SCGB1D2, SDF2, SELENBP1, SERPINB12, SERPINB13, SERPINB3, SERPINE1, SERPINH1, SET, SFN, SLC16A3, SLC25A3, SLC25A5, SLC40A1, SPRR1B, STC2, STT3B, TKT, TPI1, TRIM29, TUBA1B, TUBA4A, TUBB, TUBB4B, TXN, TXNRD1, USH1G, VCL, VCP, VDAC1, VDAC2, VSIG8, WDR77, YWHAE, YWHAZ, ZG16B

Column: mmc2.xlsx-All_lists-Unnamed_1
Genes (341): A2ML1, ACACA, ACSL3, ACTA1, ACTN1, AFG3L2, AHNAK, ALDOA, ALG1, ALOX12B, ALOXE3, ANXA1, ANXA5, APMAP, APOL2, ARF4, ARF5, ASPH, ATP13A1, ATP1A1, ATP1B3, ATP2A2, ATP5F1A, ATP5F1B, ATP5F1C, ATP5F1D, ATP5MK, ATP5PB, ATP5PD, ATP6AP2, AUP1, AZGP1, BAG2, BLMH, BPIFA1, BSG, BZW1, CAD, CALML3, CALML5, CANX, CAT, CAV1, CCDC47, CCT3, CDC50A, CDSN, CFL1, CHP1, CKAP4, CLGN, CLPTM1, CLTC, CNP, COX15, COXFA4, CPA4, CST6, CTSD, CTSV, DDOST, DDX3Y, DERL2, DHCR24, DHCR7, DNAJA1, DNAJA2, DNAJA3, DNAJB12, DNAJB14, DNAJB2, DNAJB4, DNAJB6, DSC3, ECE1, ECM1, EEF1G, EEF2, EIF4A1, ELAVL1, ELOVL1, EMC1, EMC7, EMD, EML6, ENO1, ERLEC1, ERLIN1, ERLIN2, ESYT1, ESYT2, EZR, FABP5, FAF2, FAM8A1, FKBP8, GALNT1, GANAB, GDI2, GJA1, GM2A, GPX8, GSDMA, GSN, GSTP1, HACD3, HAT1, HAX1, HBB, HERPUD1, HLA-A, HLA-B, HLA-G, HM13, HNRNPA0, HNRNPA2B1, HNRNPF, HNRNPK, HPCAL1, HSD17B12, HSP90AB1, HSP90B1, HSPA1A, HSPA5, HSPA9, HSPB1, HSPD1, HSPH1, IDE, ITGA3, ITGB1, IVL, KDELR1, KPLCE, KRT23, KRT31, KRT36, KRT6C, KRT79, KRT8, KRT84, KRT85, LDHA, LDHB, LGALS1, LGALS7, LOX, LPCAT1, LPCAT2, LTF, MAGED1, MAGED2, MARCKS, MAVS, MDH2, MLF2, MMP14, MTCH2, MYH9, MYL6, MYO5A, MYOF, NCCRP1, NCEH1, NCLN, NCSTN, NDUFA9, NHERF2, NONO, P4HB, PC, PCBP1, PFN1, PGAM5, PHB1, PHB2, PHGDH, PIP, PKD2, PKM, PKP1, PLOD1, PLOD2, PNPLA6, POF1B, PPIA, PPIB, PRDX1, PRDX2, PRDX3, PRKDC, PRMT5, PSMA1, PSMA2, PSMA3, PSMA4, PSMA5, PSMA6, PSMA7, PSMB1, PSMB3, PSMB4, PSMB5, PSMB6, PSMB7, PSMB8, PSMC1, PSMC2, PSMC3, PSMC4, PSMD1, PSMD11, PSMD12, PSMD14, PSMD2, PSMD3, PSMD4, PSMD7, PSMD8, PTBP1, PTPN1, RAB10, RAB13, RAB1A, RACK1, RAN, RAP1B, RETSAT, RINT1, RPL11, RPL23, RPL23A, RPL3, RPL38, RPL8, RPN1, RPN2, RPS11, RPS14, RPS15A, RPS16, RPS18, RPS2, RPS25, RPS26, RPS27L, RPS3, RPS4X, RPS8, RPS9, RTN3, RTN4, S100A6, S100A7, SCAMP2, SCAMP3, SCD5, SCGB1D2, SEC11A, SEC61A1, SEC61B, SEC62, SERPINA12, SERPINB12, SERPINB3, SERPINE1, SERPINH1, SET, SFN, SFXN3, SIGMAR1, SLC16A1, SLC16A3, SLC1A5, SLC25A10, SLC25A11, SLC25A12, SLC25A22, SLC25A3, SLC25A5, SLC27A4, SLC2A1, SLC38A2, SLC3A2, SND1, SNX27, SOAT1, SPCS2, SPRR1B, SPRR2E, SQOR, SRPRA, SRPRB, SSR1, SSR4, STT3A, STT3B, SURF4, SYVN1, TBL2, TCP1, TECR, TGM2, TKT, TM9SF3, TMED10, TMED9, TMEM165, TMEM33, TMEM43, TMPO, TMX1, TMX3, TOLLIP, TOR4A, TPI1, TPM3, TRAM2, TUBA1B, TUBA4A, TUBB, TUBB3, TUBB4B, TUBB6, TXN, UBAC2, UQCRC2, USH1G, USP5, VAPA, VCL, VCP, VDAC1, VDAC2, WDR77, WDR81, XPO1, YWHAE, YWHAQ, YWHAZ, ZG16B

Column: mmc2.xlsx-All_lists-Unnamed_2
Genes (226): ACACA, AHNAK, ALDOA, ALOX12B, ANKRD13A, ANXA1, ANXA5, APOB, ARF4, ATAD3B, ATP13A1, ATP1A1, ATP2A2, ATP5F1A, ATP5F1D, ATP5ME, ATP5MK, ATP5PO, ATXN10, ATXN2L, AZGP1, BLMH, C1QBP, CALR, CANX, CAT, CCT3, CCT6A, CDS2, CERS2, CHP1, CLGN, CLPTM1, CNP, COX15, COXFA4, CSE1L, CTSD, DAD1, DDOST, DDX3Y, DERL2, DHCR24, DHCR7, DNAJA1, DNAJA2, DNAJB2, DPYSL2, EEF1G, EEF2, EI24, EMD, ENDOD1, ENO1, ERLIN2, EZR, FABP5, FLNC, GANAB, GGCT, GNB2, GPX8, GSDMA, HAGH, HLA-A, HLA-B, HM13, HNRNPC, HNRNPH1, HNRNPH3, HNRNPK, HNRNPM, HNRNPU, HSD17B12, HSP90AA1, HSP90AB1, HSPA1A, HSPA9, HSPD1, HSPE1, ICMT, IKBIP, ILF3, IMMT, KDELR1, KIAA2013, KRT8, LBR, LDHA, LGALS1, LGALS3, LGALS7, LPCAT2, MACROH2A1, MAGT1, MARCKS, MARCKSL1, MT-ND5, MYH9, MYL6, MYOF, NCCRP1, NCEH1, NDUFA9, NME2, NUCLEOLIN, P4HB, PC, PDIA3, PFKP, PFN1, PGAM5, PGK1, PGRMC2, PHB1, PHB2, PIP, PLIN3, PLOD2, PPIA, PRDX2, PRKDC, PSMA5, PSMA6, PSMA7, PSMB5, PSMC1, PTBP1, PTPN1, RAB10, RAN, RAP1B, RBMX, REEP5, RER1, RPL11, RPL22, RPL23, RPL23A, RPL26, RPL35, RPL38, RPN1, RPN2, RPS10, RPS11, RPS14, RPS15A, RPS16, RPS18, RPS2, RPS23, RPS27L, RPS3, RPS5, RPS6, RPSA, RTN3, S100A6, S100A7, SCAMP2, SEC61A1, SEC61B, SERPINB12, SERPINB3, SET, SFPQ, SFXN3, SIGMAR1, SLC16A3, SLC1A5, SLC25A10, SLC25A11, SLC25A12, SLC25A22, SLC25A3, SLC25A5, SLC25A6, SLC2A1, SLC35B2, SLC38A2, SLC3A2, SOAT1, SPRR1B, SQOR, SSR1, SSR4, STT3A, STT3B, SURF4, SV2A, SYNCRIP, TCP1, TECR, TGM2, TKT, TM9SF1, TM9SF2, TM9SF3, TMCO1, TMEM165, TMEM33, TMEM43, TMPO, TMX1, TPI1, TRAM1, TRAM2, TUBB, TUBB3, TUBB6, TXN, UQCRC2, VAPA, VCP, VDAC1, VDAC2, VKORC1L1, WDR77, XPO1, YIPF5, YWHAE, YWHAG, YWHAQ, YWHAZ, ZG16B

Column: mmc2.xlsx-All_lists-Unnamed_4
Genes (477): A2ML1, ACACA, ACADVL, ACSL3, ACTA1, ACTN1, AFG3L2, AHCY, AHNAK, ALDH2, ALDOA, ALG1, ALOX12B, ALOXE3, ANKRD13A, ANXA1, ANXA5, APMAP, APOB, APOD, APOL2, ARF4, ARF5, ASAH1, ASPH, ATAD3B, ATP13A1, ATP1A1, ATP1B3, ATP2A2, ATP5F1A, ATP5F1B, ATP5F1C, ATP5F1D, ATP5ME, ATP5MK, ATP5PB, ATP5PD, ATP5PO, ATP6AP2, ATXN10, ATXN2L, AUP1, AZGP1, BAG2, BLMH, BPIFA1, BSG, BZW1, C1QBP, CAD, CALHM4, CALML3, CALML5, CALR, CANX, CAT, CAV1, CCDC47, CCT3, CCT6A, CDC50A, CDC7, CDS2, CDSN, CERS2, CFL1, CHP1, CKAP4, CKMT1A, CLGN, CLPTM1, CLTC, CNP, COX15, COXFA4, CPA4, CSE1L, CST1, CST6, CSTB, CTSD, CTSV, DAD1, DDOST, DDX39B, DDX3Y, DERL2, DHCR24, DHCR7, DNAJA1, DNAJA2, DNAJA3, DNAJB11, DNAJB12, DNAJB14, DNAJB2, DNAJB4, DNAJB6, DPYSL2, DSC3, DSG4, DUSP14, ECE1, ECM1, EEF1B2, EEF1G, EEF2, EFHD1, EI24, EIF4A1, ELAVL1, ELOVL1, EMC1, EMC7, EMD, EML6, ENDOD1, ENO1, ERLEC1, ERLIN1, ERLIN2, ESYT1, ESYT2, EZR, FABP5, FAF2, FAM8A1, FKBP8, FLNC, G6PD, GALNT1, GANAB, GDI2, GGCT, GGH, GJA1, GM2A, GNB2, GPX8, GSDMA, GSN, GSTP1, HACD3, HAGH, HAT1, HAX1, HBB, HEPHL1, HERPUD1, HEXB, HLA-A, HLA-B, HLA-G, HM13, HNRNPA0, HNRNPA2B1, HNRNPC, HNRNPF, HNRNPH1, HNRNPH3, HNRNPK, HNRNPM, HNRNPU, HPCAL1, HSD17B12, HSD17B4, HSP90AA1, HSP90AB1, HSP90B1, HSPA1A, HSPA2, HSPA5, HSPA9, HSPB1, HSPD1, HSPE1, HSPH1, ICMT, IDE, IKBIP, ILF3, IMMT, IQGAP1, ITGA3, ITGB1, IVL, KDELR1, KIAA2013, KPLCE, KRT23, KRT31, KRT32, KRT33A, KRT33B, KRT34, KRT35, KRT36, KRT38, KRT39, KRT40, KRT6C, KRT74, KRT79, KRT8, KRT81, KRT82, KRT83, KRT84, KRT85, KRT86, KRTAP10-1, KRTAP10-10, KRTAP16-1, KRTAP2-3, LAMP1, LAMP2, LAP3, LBR, LDHA, LDHB, LGALS1, LGALS3, LGALS7, LOX, LPCAT1, LPCAT2, LPCAT3, LRRC15, LTF, LYG2, MACROH2A1, MAGED1, MAGED2, MAGT1, MARCKS, MARCKSL1, MAVS, MDH2, MLF2, MMP14, MT-ND5, MTCH2, MYH9, MYL6, MYO5A, MYOF, NCCRP1, NCEH1, NCLN, NCSTN, NDUFA9, NHERF2, NME2, NONO, NUCLEOLIN, P4HB, PC, PCBP1, PCMT1, PDIA3, PDIA4, PFKP, PFN1, PGAM5, PGK1, PGRMC2, PHB1, PHB2, PHGDH, PIP, PKD2, PKM, PKP1, PKP3, PLCD1, PLD3, PLIN3, PLOD1, PLOD2, PNP, PNPLA6, POF1B, PPIA, PPIB, PRDX1, PRDX2, PRDX3, PRDX6, PRKDC, PRMT5, PROCR, PSMA1, PSMA2, PSMA3, PSMA4, PSMA5, PSMA6, PSMA7, PSMB1, PSMB3, PSMB4, PSMB5, PSMB6, PSMB7, PSMB8, PSMC1, PSMC2, PSMC3, PSMC4, PSMD1, PSMD11, PSMD12, PSMD14, PSMD2, PSMD3, PSMD4, PSMD7, PSMD8, PTBP1, PTPN1, RAB10, RAB13, RAB1A, RACK1, RAN, RAP1B, RBMX, REEP5, RER1, RETSAT, RINT1, RNASET2, RPL10L, RPL11, RPL22, RPL23, RPL23A, RPL26, RPL3, RPL35, RPL38, RPL4, RPL8, RPLP2, RPN1, RPN2, RPS10, RPS11, RPS14, RPS15A, RPS16, RPS18, RPS2, RPS23, RPS25, RPS26, RPS27L, RPS3, RPS4X, RPS5, RPS6, RPS8, RPS9, RPSA, RTN3, RTN4, S100A3, S100A6, S100A7, SCAMP2, SCAMP3, SCD5, SCGB1D2, SDF2, SEC11A, SEC61A1, SEC61B, SEC62, SELENBP1, SERPINA12, SERPINB12, SERPINB13, SERPINB3, SERPINE1, SERPINH1, SET, SFN, SFPQ, SFXN3, SIGMAR1, SLC16A1, SLC16A3, SLC1A5, SLC25A10, SLC25A11, SLC25A12, SLC25A22, SLC25A3, SLC25A5, SLC25A6, SLC27A4, SLC2A1, SLC35B2, SLC38A2, SLC3A2, SLC40A1, SND1, SNX27, SOAT1, SPCS2, SPRR1B, SPRR2E, SQOR, SRPRA, SRPRB, SSR1, SSR4, STC2, STT3A, STT3B, SURF4, SV2A, SYNCRIP, SYVN1, TBL2, TCP1, TECR, TGM2, TKT, TM9SF1, TM9SF2, TM9SF3, TMCO1, TMED10, TMED9, TMEM165, TMEM33, TMEM43, TMPO, TMX1, TMX3, TOLLIP, TOR4A, TPI1, TPM3, TRAM1, TRAM2, TRIM29, TUBA1B, TUBA4A, TUBB, TUBB3, TUBB4B, TUBB6, TXN, TXNRD1, UBAC2, UQCRC2, USH1G, USP5, VAPA, VCL, VCP, VDAC1, VDAC2, VKORC1L1, VSIG8, WDR77, WDR81, XPO1, YIPF5, YWHAE, YWHAG, YWHAQ, YWHAZ, ZG16B
